Gene lists read by software from the paper's tables and supplementary files (Rummagene). Names were converted to human gene symbols, whatever the organism studied; row order is not kept.

Genes (1327): AAK1 ABHD14A ABHD2 ABHD5 ABI3 ABLIM1 ACADVL ACAP1 ACAP2 ACER3 ACSL1 ACSL4 ACTB ACTN1 ACTN4 ACTR2 ADA2 ADAM10 ADAP2 ADCY7 ADGRE2 ADGRE5 ADI1 ADISSP ADPGK AGFG1 AGO4 AGTPBP1 AGTRAP AHNAK AHR AIF1 ALDH2 ALDH3B1 ALOX5 AMPD2 ANKRD12 ANKRD36 ANKRD36B ANKRD36C ANO6 ANP32A ANPEP ANXA1 ANXA2 ANXA2R ANXA4 ANXA5 AOAH AP1S2 AP2A1 AP2S1 APAF1 APLP2 APOBEC3A APOBR APP AQP3 ARAP1 ARB2A ARGLU1 ARHGAP15 ARHGAP24 ARHGAP26 ARHGAP27 ARHGAP30 ARHGAP4 ARHGEF1 ARID3A ARID5B ARL4C ARMH1 ARPC1B ARPC2 ARPC3 ARPC4 ARPC5 ARRB1 ARRB2 ASAH1 ASAP1 ASGR1 ATF7IP2 ATG16L2 ATG3 ATM ATOX1 ATP11A ATP1B3 ATP2B1 ATP5F1E ATP5MF ATP5MJ ATP5PB ATP6V0A1 ATP6V0B ATP6V0C ATP6V0D1 ATP6V0E1 ATP6V0E2 ATP6V1A ATP6V1B2 ATP6V1F ATP8B2 AZI2 B2M BACH1 BASP1 BAZ2B BCAS4 BCKDK BCL11B BCL2A1 BCL6 BEX2 BICD2 BID BIN1 BLOC1S1 BLOC1S4 BLVRA BLVRB BMP2K BNIP3L BRD2 BRI3 BRK1 BST1 BST2 BTG1 BTK BTN3A2 BUB3 C12orf57 C19orf38 C19orf53 C1orf162 C3AR1 C5AR1 C6orf62 C9orf72 CALHM6 CALM1 CALM2 CALML4 CAMK1 CAMK4 CAMKK2 CANX CAP1 CAPG CAPNS1 CAPZA2 CARD16 CASK CASP1 CASP8 CAST CAT CCDC50 CCDC66 CCDC69 CCDC88A CCDC88B CCL5 CCND2 CCND3 CCNY CCPG1 CCR1 CCR2 CCR4 CCR7 CCSER2 CD14 CD163 CD1D CD2 CD247 CD27 CD300A CD300C CD300E CD300LF CD302 CD33 CD36 CD3D CD3E CD3G CD4 CD44 CD47 CD55 CD6 CD63 CD68 CD69 CD7 CD74 CD81 CD84 CD86 CD8A CD8B CD93 CD96 CD99 CDA CDC14A CDC25B CDC42 CDC42SE2 CDK2AP1 CDKN1B CDKN1C CEBPA CEBPB CEBPD CEBPZ CELF2 CENPC CEP170 CERT1 CFAP36 CFAP97 CFD CFL1 CFLAR CFP CHD2 CHMP2A CHMP4B CHP1 CHST15 CIAO2A CIITA CIMAP1B CIRBP CITED2 CKAP4 CKLF CLDND1 CLEC12A CLEC2D CLEC4A CLEC4E CLEC7A CLIC1 CLTA CLTC CMIP CMPK1 CMTM6 CNOT6L CNPY3 COLGALT1 COMT COPA CORO1C COTL1 COX5B COX6B1 COX8A CPD CPPED1 CPQ CPVL CR1 CRBN CREB5 CREG1 CRIP1 CRTAP CSF1R CSF2RA CSF2RB CSF3R CST3 CST7 CSTA CSTB CTBP2 CTBS CTDNEP1 CTNNA1 CTSA CTSB CTSC CTSD CTSH CTSL CTSS CTSW CTSZ CUTA CUX1 CWF19L2 CX3CR1 CXCL16 CXCR3 CXCR4 CYB5R4 CYBA CYBB CYFIP1 CYLD CYP1B1 CYP27A1 CYRIA CYSLTR1 CYTH4 CYTIP DAPP1 DAZAP2 DBNL DDX24 DDX6 DENND10 DENND2D DENND3 DENND5A DGKA DHPS DICER1 DMXL2 DNAJA3 DOCK2 DOCK5 DOK3 DPP7 DPYD DPYSL2 DSE DST DUSP1 DUSP2 DUSP22 DUSP6 DYNLL1 DYNLT1 DYRK2 ECHDC1 EEF1A1 EEF1B2 EEIG1 EFHD2 EHBP1L1 EIF1AY EIF3A EIF3D EIF4A1 EIF4A2 EIF4E2 EIF4EBP1 ELOB EMILIN2 EML4 ENO1 ENTPD1 ENY2 EOMES EPB41 EPB41L3 EPC1 EPN1 ERICH1 ESCO1 ETS1 ETS2 EVI2B EVI5 EVL F13A1 FAM107B FAM110A FAM120A FAR1 FAU FBP1 FBXL5 FCER1G FCGR1A FCGR2A FCGR2B FCGR3A FCGRT FCMR FCN1 FERMT3 FES FEZ2 FGD2 FGD4 FGL2 FGR FKBP15 FKBP1A FLII FLNA FLOT2 FLT3LG FMNL1 FNBP4 FNDC3B FOS FOSL2 FPR1 FRAT2 FRMD4B FRY FTH1 FTL FUT8 FXYD2 FYN G6PD GAA GABARAP GALNT1 GAPDH GAPT GAS7 GASK1B GATA3 GBP5 GCA GCC2 GDI2 GIMAP1 GIMAP4 GIMAP5 GIMAP7 GIMAP8 GLCCI1 GLIPR1 GLIPR2 GLRX GLUL GM2A GNAI2 GNAQ GNB1 GNB2 GNB4 GNG10 GNG5 GNLY GNS GOLGA8A GPBAR1 GPBP1 GPCPD1 GPR171 GPR174 GPR183 GRAP2 GRB2 GRINA GRK2 GRK3 GRK6 GRN GSAP GSN GSTK1 GSTO1 GSTP1 GTF2I GTF3A GYPC GZMA GZMK GZMM H1-2 H1-3 H1-4 H2AJ H3-3A H4C3 HACD4 HAGHL HAX1 HCK HCLS1 HCST HDAC1 HDAC9 HDLBP HEBP2 HELB HERPUD1 HEXB HHEX HIF1A HIGD2A HINT1 HIPK1 HK3 HLA-C HLA-DMA HLA-DMB HLA-DPA1 HLA-DPB1 HLA-DQA1 HLA-DQA2 HLA-DQB1 HLA-DRA HLA-DRB1 HLA-DRB5 HLA-F HM13 HMOX1 HNMT HNRNPA1 HNRNPH1 HOMER3 HOOK3 HRH2 HSBP1 HSD17B4 HSPA1A HSPA6 HSPA8 HVCN1 ID2 ID3 IER2 IER3 IER5 IER5L IFI30 IFITM1 IFITM2 IFITM3 IFNGR1 IFNGR2 IFT38 IGF2R IGFBP7 IGSF6 IKZF1 IKZF3 IL10RB IL13RA1 IL16 IL17RA IL18 IL2RG IL32 IL6R IL7R IMP3 IMPA2 IMPDH1 INPP4B INPP5D INPPL1 IQGAP1 IQSEC1 IRAK3 IRF2BP2 IRF5 IRF8 IRS2 ISG20 ITGA4 ITGAM ITGAX ITGB1 ITGB2 ITK ITM2A ITPRIPL2 JAK1 JAK2 JAML JARID2 JDP2 JPT1 KCNE3 KCTD12 KCTD20 KDM1B KDM6B KIAA0513 KIAA0930 KIF2A KLF10 KLF2 KLF4 KLF6 KLRB1 KLRC4 KLRG1 KLRK1 KMT2A KMT2C KRR1 KRT10 KYNU LACTB LAIR1 LAMP2 LAMTOR1 LAMTOR2 LAMTOR4 LAMTOR5 LAP3 LAPTM4A LAPTM5 LAT LAT2 LBH LCK LCP1 LDHB LDLRAP1 LEF1 LEPROT LEPROTL1 LFNG LGALS1 LGALS2 LGALS3 LGALS9 LILRA1 LILRA2 LILRA5 LILRA6 LILRB1 LILRB2 LILRB3 LIME1 LIMS1 LIPA LMO2 LMO4 LPCAT2 LRP1 LRRC25 LRRFIP1 LRRFIP2 LRRK2 LSP1 LST1 LTA4H LTB LTBR LUC7L3 LY86 LY96 LYAR LYL1 LYN LYST LYZ MACROH2A1 MAF MAFB MAL MAN2B1 MANBA MAP2K3 MAP3K1 MAP3K11 MAP3K2 MAP3K20 MAP3K3 MAP3K8 MAPK1 MAPK14 MAPKAPK3 MARCKS MAX MBD2 MBOAT7 MCL1 MCOLN1 MCPH1 MCTP1 MCUB MDFIC MED10 MED13L MEF2A MEF2C MEFV MEGF9 METRNL METTL23 MFSD1 MGAT1 MGAT4A MGST1 MGST2 MIB2 MIDN MIF MIS18BP1 MKNK2 MLLT3 MNDA MOB1A MPEG1 MPHOSPH8 MPP1 MRPS31 MS4A4A MS4A6A MS4A7 MSN MSR1 MSRB1 MSRB2 MT-CO3 MT-ND1 MT-ND4L MTERF4 MTPN MTRFR MTSS1 MX2 MXD1 MXD4 MYADM MYBL1 MYD88 MYL12A MYL6 MYO1F MYO1G MYO9B MYOF MZT2A N4BP2L2 NAA38 NAAA NABP1 NACC2 NADK NAE1 NAGA NAGK NAIP NAMPT NAP1L1 NAP1L4 NBEAL2 NBPF14 NCF1 NCF2 NCF4 NCK2 NCKAP1L NCOA4 NCOR2 NDUFB1 NDUFB2 NDUFS6 NELL2 NFAM1 NFE2 NFKBIA NFKBIZ NHSL2 NICOL1 NINJ1 NKG7 NKTR NME2 NOP10 NOP53 NOP58 NOSIP NOTCH2 NPAT NPC2 NPL NPM1 NRG1 NRGN NRROS NSD3 NSMCE3 NUCB2 NUDCD2 NUDT16 NUDT3 NUMB NUP214 NXF1 OAS1 OAZ1 OAZ2 OCIAD2 ODF2L OFD1 OGFRL1 OPTN ORMDL1 OS9 OSBPL11 OSCAR OXA1L OXNAD1 P2RX7 P2RY10 P2RY13 P2RY8 PABPC1 PABPC4 PAK1 PARP14 PARP8 PARVG PASK PATJ PAXX PCED1B PDCD4 PDCD6IP PDE3B PDK4 PDXK PEA15 PEBP1 PECAM1 PELI1 PGD PGK1 PGLS PHF1 PHPT1 PIBF1 PICALM PIK3AP1 PIK3IP1 PIK3R1 PILRA PIM1 PITHD1 PITPNC1 PKM PLAAT4 PLAC8 PLAUR PLBD1 PLCB2 PLD3 PLEC PLEK PLEKHB2 PLEKHO1 PLEKHO2 PLIN2 PLIN3 PLSCR1 PLXDC2 PLXNB2 PLXNC1 PLXND1 PNISR PNPLA6 POLD4 POLE4 POLR2L POMP POU2F2 PPDPF PPM1F PPP1CA PPP1R15A PPP1R2 PPP1R35 PPP2R5C PPT1 PRAM1 PRCP PRDX2 PRDX3 PRDX5 PRELID1 PRH1 PRKACA PRKAR1A PRKCA PRKCB PRKCD PRKCH PRMT2IP PRR13 PSAP PSIP1 PSMA4 PSMB3 PSMB9 PSTPIP2 PTAFR PTBP3 PTEN PTGER2 PTK2B PTPN12 PTPN18 PTPN4 PTPN6 PTPRE PTPRJ PTTG1IP PXN PYCARD PYGL PYHIN1 QKI QPCT RAB10 RAB11FIP1 RAB27A RAB31 RAB32 RAB3D RAB5C RAB5IF RAC1 RAC2 RACK1 RALB RAPGEF6 RARA RASAL3 RASGRP1 RASGRP4 RASSF2 RASSF4 RBM47 RBP7 RBPJ RCAN3 RCBTB2 RCN2 RELT RESF1 RGCC RGS18 RGS19 RGS2 RHOA RHOB RHOC RHOG RHOH RHOQ RIC3 RILPL2 RIN2 RIN3 RIOK3 RNASE6 RNASEK RNASET2 RNF13 RNF130 RNF141 RNF144B RNF149 RNF166 RNF181 RNF216 RNF24 RNH1 RNMT RNPEP ROGDI RORA RPL10 RPL10A RPL11 RPL12 RPL13 RPL14 RPL18 RPL18A RPL19 RPL23 RPL23A RPL24 RPL28 RPL29 RPL3 RPL30 RPL32 RPL34 RPL35A RPL36 RPL36AL RPL39 RPL41 RPL5 RPL7A RPL8 RPN1 RPS10 RPS12 RPS13 RPS15 RPS15A RPS17 RPS18 RPS19 RPS21 RPS23 RPS25 RPS27 RPS27A RPS28 RPS29 RPS3 RPS4X RPS4Y1 RPS5 RPS6 RPS6KA4 RPS7 RPSA RRAS RRBP1 RTN3 RTN4 RXRA RYBP S100A10 S100A11 S100A12 S100A4 S100A6 S100A8 S100A9 S1PR1 SAMD3 SAMHD1 SAR1A SARAF SAT1 SCARB2 SCIMP SCLT1 SCML4 SCO2 SCPEP1 SDCBP SEC11A SEC14L1 SECTM1 SELENOM SELL SEMA4A SEMA4D SENP7 SEPTIN1 SEPTIN6 SERF2 SERP1 SERPINA1 SERPINB1 SERPINB6 SF1 SFI1 SFXN1 SGK1 SH2B3 SH2D1A SH3BGRL SH3BGRL3 SH3BP2 SHFL SHKBP1 SHTN1 SIDT2 SIGIRR SIGLEC10 SINHCAF SIRAL2 SIRPA SIRPB1 SIT1 SKAP1 SKAP2 SKP1 SLA SLAMF1 SLC11A1 SLC12A9 SLC15A3 SLC16A3 SLC24A4 SLC25A37 SLC25A6 SLC2A3 SLC2A4RG SLC2A6 SLC31A2 SLC38A1 SLC39A10 SLC43A2 SLC4A7 SLC7A7 SLC8A1 SLF1 SLFN5 SMAP2 SMCO4 SMDT1 SMIM14 SNAP23 SNRPN SNX10 SNX18 SNX2 SNX27 SNX3 SOD1 SOD2 SORT1 SOS2 SOX4 SP140L SPECC1 SPG21 SPI1 SPN SPOCK2 SPTBN1 SPTLC2 SPTSSA SRA1 SRGAP2 SRGN SRPK1 SRSF2 SRSF5 SRSF7 SRSF8 SS18L2 SSH2 SSR2 ST8SIA1 STAB1 STAT2 STAT4 STAT6 STK17A STK4 STMN3 STMP1 STX11 STX7 STXBP2 SULF2 SULT1A1 SUPT4H1 SUSD3 SWAP70 SYK SYNE2 SYNGR2 SYNRG TAF7 TAGLN2 TALDO1 TARS3 TBC1D10C TBC1D4 TBC1D9 TBXAS1 TC2N TCF4 TCF7 TCF7L2 TCIRG1 TECR TENT5A TESC TESPA1 TET2 TFEC TGFB1 TGFBI THEM4 THEMIS THEMIS2 THOC3 TIAL1 TIGIT TIMM8B TIMP1 TIMP2 TKT TLE5 TLN1 TLR1 TLR2 TLR4 TLR8 TMED4 TMEM127 TMEM154 TMEM167A TMEM170B TMEM176A TMEM176B TMEM204 TMEM205 TMEM219 TMEM238 TMEM243 TMEM41B TMSB10 TMSB4X TMT1A TNF TNFAIP2 TNFAIP8 TNFRSF1A TNFRSF1B TNFRSF25 TNFRSF4 TNFSF10 TNFSF13 TNFSF13B TNRC18 TOB1 TOMM20 TPI1 TPM3 TPM4 TPP1 TRADD TRAF1 TRAF3IP3 TRAF5 TRAPPC5 TRAT1 TREM1 TRIM38 TRIM44 TRIM59 TRIM8 TRIOBP TRIP12 TRMT1 TSEN54 TSPAN4 TSPO TSPYL2 TSTD1 TTC14 TTC39B TTC39C TTYH3 TUBA1A TUBA1B TUBA4A TULP4 TUT4 TUT7 TXK TXN TXNDC17 TYMP TYROBP UBC UBE2D1 UBE2D2 UBE2J1 UBE2R2 UCP2 UNC93B1 UQCRQ URI1 USP15 UXT VAMP3 VAMP8 VASP VCAN VCL VIM VMP1 VNN2 VPS13A VSIR VSTM1 WARS1 WAS WASF2 WASHC4 WDFY2 WDFY3 WSB1 YBX1 YBX3 YWHAE YWHAH ZAP70 ZBTB20 ZBTB25 ZBTB7A ZC3H8 ZC3HAV1 ZDHHC7 ZEB2 ZFAND5 ZFHX3 ZFP36 ZFP36L1 ZFP36L2 ZFX ZFYVE16 ZNF106 ZNF107 ZNF385A ZNF428 ZNF467 ZRANB2 ZSWIM6 ZYX
Column: pnas.2221007120.sd06.xlsx-central_memory_CD8-gene
Caption: Dataset S06 (XLSX)  Click here for additional data file

Genes (1269): AAK1 ABHD14A ABHD17A ABHD2 ABHD5 ABTB1 ACAA1 ACAP1 ACAP2 ACAT2 ACP1 ACSL1 ACSL4 ACTB ACTN1 ACTR2 ACTR6 ADA2 ADAM15 ADAP2 ADARB1 ADGRE2 ADGRE5 ADI1 ADISSP ADRB2 AGTRAP AHR AIF1 AKT3 ALDH1A1 ALDH2 ALDH3B1 ALOX5 AMPD2 ANAPC16 ANKRD12 ANKRD36 ANKRD36B ANKRD36C ANKRD49 ANKZF1 ANPEP ANXA2 ANXA2R ANXA5 ANXA6 AP1S2 AP2A1 AP2S1 APAF1 APLP2 APMAP APOBEC3A APOBEC3C APOBEC3G APOBR APP ARAP1 ARAP2 ARF3 ARGLU1 ARHGAP12 ARHGAP15 ARHGAP24 ARHGAP27 ARID3A ARID5A ARL4C ARL6IP1 ARPC1B ARPC3 ARPC5 ARPC5L ARRB1 ARRB2 ASAH1 ASAP1 ASGR1 ATG16L2 ATG3 ATM ATOSB ATOX1 ATP11A ATP1B3 ATP2B1 ATP2B4 ATP5F1E ATP5IF1 ATP5MJ ATP5PB ATP6AP2 ATP6V0A1 ATP6V0B ATP6V0C ATP6V0D1 ATP6V0E2 ATP6V1A ATP6V1B2 ATP8A1 B2M BACH1 BASP1 BATF BAZ2B BBX BCL11B BCL2 BCL2A1 BCL6 BICD2 BID BIN1 BLOC1S4 BLVRA BLVRB BMP2K BNIP2 BNIP3L BOLA3 BRI3 BST1 BTG1 BTG2 BTK BTN3A1 BTN3A2 BUB3 C12orf57 C12orf75 C19orf38 C1orf162 C1orf21 C1orf56 C3AR1 C5AR1 C9orf72 C9orf78 CALHM6 CALM1 CALM2 CALML4 CALR CAMK1 CAMKK2 CAPG CAPNS1 CAPZA2 CARD16 CARHSP1 CASK CASP1 CASP8 CAT CBL CBLB CCDC107 CCDC50 CCDC66 CCDC69 CCDC85B CCDC88A CCDC88B CCDC88C CCL4 CCL4L2 CCL5 CCND2 CCND3 CCNDBP1 CCNY CCR1 CCR2 CCSER2 CCT4 CD14 CD163 CD1D CD2 CD226 CD247 CD27 CD300E CD300LF CD302 CD320 CD33 CD36 CD3D CD3E CD3G CD4 CD40LG CD47 CD52 CD53 CD55 CD6 CD68 CD69 CD7 CD74 CD81 CD84 CD86 CD8A CD8B CD93 CD96 CD99 CDA CDC14A CDC42SE2 CDK2AP1 CDKN1B CDKN1C CEBPA CEBPB CEBPD CEBPZ CENPC CERT1 CFD CFP CHCHD10 CHD2 CHP1 CHST12 CHST15 CIAO2A CIB1 CIITA CIMAP1B CIRBP CKAP4 CLDND1 CLEC12A CLEC2B CLEC2D CLEC4A CLEC4E CLEC7A CLIC3 CLTA CLTC CMC1 CMIP CMTM6 CNOT4 CNOT6L CNPY3 COLGALT1 COMT CORO1C COTL1 CPEB4 CPNE1 CPPED1 CPVL CR1 CREB5 CREG1 CRTAP CSF1R CSF2RA CSF2RB CSF3R CST3 CST7 CSTA CSTB CTBP2 CTNNA1 CTSA CTSB CTSC CTSD CTSH CTSL CTSS CTSW CTSZ CUTA CUX1 CX3CR1 CXCL16 CXCR3 CXCR4 CXCR6 CYB5R4 CYBB CYFIP1 CYP1B1 CYP27A1 CYRIA CYSLTR1 CYTIP DAPP1 DAZAP2 DBF4 DBNL DDX24 DENND10 DENND2D DENND5A DICER1 DMXL2 DNAJB14 DNAJC1 DNAJC19 DOCK2 DOCK5 DOK3 DPEP2 DPYD DPYSL2 DSE DST DSTN DUSP1 DUSP2 DUSP6 DYNLL1 DYRK2 EDEM3 EEF2 EFHD2 EHBP1L1 EIF1AY EIF3A EIF3L EIF4A1 EIF4EBP1 EMB EMILIN2 EML4 ENO1 ENTPD1 ENY2 EOMES EPB41 EPB41L3 EPN1 ERGIC1 ETS1 ETS2 ETV6 EVI2A EVI2B EVI5 EVL EZR F13A1 F2R FAM107B FAM110A FAM120A FAR1 FBP1 FBXL5 FCER1G FCGR1A FCGR2A FCGR2B FCGR3A FCGRT FCMR FCN1 FES FEZ2 FGD2 FGD4 FGFBP2 FGL2 FGR FKBP11 FKBP15 FKBP1A FLII FLNA FLOT2 FLT3LG FNDC3B FOS FPR1 FRAT2 FRMD4B FRY FTH1 FTL FXYD2 FYB1 FYN GAA GABARAP GAPDH GAPT GAS7 GASK1B GBP1 GBP5 GCA GCC2 GDI2 GIMAP4 GIMAP5 GIMAP7 GLCCI1 GLIPR1 GLRX GLS GLUL GM2A GNAI2 GNAQ GNB1 GNB2 GNB4 GNG10 GNG2 GNG5 GNLY GNS GOLGA4 GOLGA8A GPBAR1 GPBP1 GPCPD1 GPR171 GPR174 GPR183 GRAP2 GRB2 GRINA GRK2 GRK3 GRN GSN GSTO1 GSTP1 GTF3A GUK1 GYPC GZMA GZMH GZMK GZMM H1-3 H1-4 H3-3A H4C3 HADHA HCK HCLS1 HCST HDAC1 HDAC9 HDLBP HEBP1 HEBP2 HELB HERPUD1 HEXB HEXIM1 HHEX HIF1A HIPK2 HIPK3 HK3 HLA-A HLA-C HLA-DMA HLA-DMB HLA-DPA1 HLA-DPB1 HLA-DQA1 HLA-DQB1 HLA-DRA HLA-DRB1 HLA-DRB5 HLA-E HLA-F HM13 HMGN1 HMGN4 HMOX1 HNMT HNRNPA1 HNRNPDL HNRNPF HOMER3 HOOK3 HOPX HRH2 HSBP1 HSPA1A HSPA6 HSPA8 HSPE1 HVCN1 IER2 IER3 IER5 IER5L IFI30 IFITM1 IFITM3 IFNAR1 IFNGR2 IFT25 IGFBP7 IGSF6 IKZF3 IL10RB IL13RA1 IL17RA IL18 IL2RB IL2RG IL32 IL6R IL6ST IL7R IMP3 IMPA2 IMPDH1 IQGAP1 IRAK3 IRF2BP2 IRF3 IRF5 IRF8 IRS2 ISG20 ITGA4 ITGAM ITGAX ITGB2 ITGB7 ITK ITM2A ITM2B ITM2C ITPRIPL2 JAK2 JAML JDP2 JMJD1C JUNB KCNE3 KCNK6 KCTD12 KDM1B KDM6B KIAA0513 KIAA0930 KIF21A KIF2A KLF10 KLF2 KLF4 KLF7 KLHDC2 KLRB1 KLRC4 KLRD1 KLRG1 KLRK1 KMT2A KRT10 KRTCAP2 KYNU LACTB LAG3 LAIR2 LAMP2 LAMTOR1 LAMTOR2 LAMTOR4 LAP3 LAPTM4A LAPTM5 LAT LAT2 LBH LCK LEPROTL1 LFNG LGALS1 LGALS2 LGALS3 LGALS9 LILRA1 LILRA2 LILRA5 LILRA6 LILRB1 LILRB2 LILRB3 LILRB4 LIME1 LIMS1 LIPA LITAF LMO2 LPAR6 LPCAT2 LRIF1 LRP1 LRRC25 LRRFIP1 LRRK2 LSP1 LST1 LTA4H LTBR LUC7L3 LY86 LY9 LY96 LYAR LYL1 LYN LYST LYZ MACF1 MACROH2A1 MAD1L1 MAFB MAGED2 MAL MAN2B1 MANBA MAP2K3 MAP3K1 MAP3K11 MAP3K2 MAP3K20 MAP3K3 MAPK14 MAPKAPK3 MARCKS MARCKSL1 MARCO MATK MBOAT7 MBP MCL1 MCTP1 MCUB MEAF6 MED10 MED13L MEF2A MEF2C MEFV MEGF9 METRNL METTL9 MFSD1 MGAT1 MGAT4A MGST1 MGST2 MIB2 MICU1 MIF MIS18BP1 MKNK2 MLLT6 MLXIP MNDA MOB1A MPEG1 MPHOSPH10 MPHOSPH8 MPP1 MRPL10 MS4A1 MS4A4A MS4A6A MS4A7 MSR1 MSRB1 MSRB2 MT-ATP6 MT-ATP8 MT-CYB MT-ND2 MT-ND4 MT-ND4L MT2A MTDH MTPN MTRFR MTSS1 MX2 MXD1 MXRA7 MYADM MYBL1 MYD88 MYL12A MYL12B MYL6 MYO1F MYOF MZT2B N4BP2L2 NAAA NACC2 NADK NAE1 NAGA NAGK NAIP NAMPT NAP1L1 NBEAL2 NBPF14 NBPF19 NCF1 NCF2 NCF4 NCK1 NCK2 NCKAP1L NCOA4 NCOA7 NCOR2 NDUFB1 NFAM1 NFE2 NFKBIA NFKBIZ NGRN NHERF1 NHSL2 NICOL1 NIN NINJ1 NKG7 NLRP3 NME2 NMRK1 NMT2 NOTCH2 NPC2 NPL NRG1 NRGN NSG1 NSMCE3 NUCB2 NUCLEOLIN NUDT16 NUDT3 NUMB NUP214 OAS1 OASL OAZ1 OAZ2 OCIAD2 ODF2L OFD1 OGFRL1 OPTN ORAI1 ORMDL1 ORMDL3 OS9 OSBPL11 OSCAR OST4 OTULINL OXA1L OXNAD1 P2RY13 PABPC1 PABPC4 PAK1 PARP14 PARP15 PARP8 PARVG PAXX PCBP2 PDCD4 PDE7A PDK4 PDLIM2 PDXK PEA15 PEBP1 PECAM1 PELI1 PFKL PGD PGK1 PGLS PHC2 PHF1 PIAS1 PICALM PIK3AP1 PIK3R1 PILRA PIM1 PIP4K2A PITPNC1 PKM PLAAT4 PLAUR PLBD1 PLCB2 PLD3 PLD4 PLEC PLEKHB2 PLEKHF1 PLEKHO1 PLIN3 PLSCR1 PLXDC2 PLXNB2 PLXNC1 PMS1 PNISR PNPLA2 POLR1H POLR2C POLR3GL POU2F2 PPDPF PPM1F PPP1R15A PPP1R2 PPP1R35 PPP1R9B PPP2R2B PPP2R5C PPP3CC PPT1 PRAM1 PRCP PRDM1 PRDX2 PRELID1 PRF1 PRH1 PRKACA PRKACB PRKAR1A PRKCD PRKCH PRMT2 PRMT2IP PSAP PSMB8 PSMB9 PTAFR PTEN PTGDR PTGER2 PTGER4 PTPN12 PTPN18 PTPN22 PTPN4 PTPN6 PTPN7 PTPRC PTPRE PTTG1IP PYCARD PYGL PYHIN1 PYURF QKI QPCT RAB10 RAB11FIP1 RAB31 RAB32 RAB3D RAB5IF RAB9A RAC1 RAC2 RALB RAN RARA RASA2 RASAL3 RASGRP1 RASGRP4 RASSF1 RASSF2 RASSF3 RASSF4 RBL2 RBM47 RBP7 RBPJ RCOR1 RELT RESF1 RFC1 RGS18 RGS2 RHOA RHOB RHOC RHOF RHOG RHOH RHOQ RILPL2 RIN2 RIN3 RNASE6 RNASEK RNASET2 RNF125 RNF13 RNF130 RNF141 RNF144B RNF149 RNF167 RNF19A RNF213 RNF24 RNGTT RNH1 RNPEP ROGDI RORA RPL14 RPL23 RPL23A RPL3 RPL30 RPL36 RPL36AL RPL4 RPL41 RPL7 RPLP1 RPN1 RPS10 RPS15 RPS15A RPS17 RPS21 RPS25 RPS27 RPS27A RPS29 RPS3 RPS4X RPS4Y1 RPS6KA4 RPS8 RRAS RTN3 RTN4 RUNX3 RXRA RYBP S100A10 S100A11 S100A12 S100A4 S100A6 S100A8 S100A9 S1PR1 S1PR4 SAMD3 SAMHD1 SAR1A SARAF SAT1 SBDS SCARB2 SCIMP SCLT1 SCML4 SCO2 SCPEP1 SDCBP SEC11A SEC14L1 SECTM1 SELENOK SELENOM SELPLG SEMA4A SENP7 SEPTIN1 SEPTIN6 SEPTIN7 SERF2 SERINC5 SERP1 SERPINA1 SERPINB1 SESN3 SGK1 SH2B3 SH2D1A SH2D2A SH3BGRL SH3BP2 SHFL SHTN1 SIDT2 SIGIRR SIGLEC10 SIRAL2 SIRPA SIRPB1 SIT1 SKAP1 SKAP2 SKP1 SLAMF1 SLAMF6 SLAMF7 SLC11A1 SLC12A6 SLC12A9 SLC15A3 SLC16A3 SLC24A4 SLC25A37 SLC25A5 SLC25A6 SLC2A3 SLC2A4RG SLC2A6 SLC31A2 SLC38A1 SLC40A1 SLC43A2 SLC4A7 SLC75A1 SLC7A7 SLC8A1 SLF1 SLFN12L SLFN5 SMAD7 SMAP2 SMCO4 SNN SNRPN SNX10 SNX18 SNX2 SNX27 SOD1 SOD2 SORL1 SORT1 SOX4 SP140 SP140L SPCS2 SPI1 SPINT2 SPOCK2 SPSB3 SPTLC2 SRA1 SRGAP2 SRGN SRI SRP14 SRSF2 SRSF5 SRSF7 SS18L2 SSBP1 SSBP4 SSH2 SSR2 STAB1 STAT2 STAT4 STAT6 STK17A STK39 STK4 STMN1 STMN3 STMP1 STOM STX11 STX7 STXBP2 SULF2 SULT1A1 SUN2 SUPT4H1 SYK SYNE1 SYNE2 SYNGR2 SYNRG SYTL1 SYTL2 SYTL3 TAGLN2 TALDO1 TAP1 TBC1D10C TBC1D9 TBX21 TBXAS1 TC2N TCF4 TCF7L2 TCIRG1 TECR TENT5A TERF2IP TET2 TFEC TGFBI TGFBR3 THEMIS THEMIS2 TIAM1 TIMM13 TIMP1 TIMP2 TKT TLE3 TLE5 TLN1 TLR1 TLR2 TLR4 TLR5 TLR8 TMA7 TMEM109 TMEM154 TMEM167A TMEM170B TMEM176A TMEM176B TMEM204 TMEM205 TMEM238 TMEM91 TMT1A TMX4 TNFAIP2 TNFAIP8 TNFRSF1A TNFRSF1B TNFRSF4 TNFSF10 TNFSF13 TNFSF13B TNFSF14 TNRC18 TOMM7 TPI1 TPM3 TPP1 TPRG1 TPST2 TPT1 TRAF3IP3 TRAF5 TRAPPC2 TRAPPC5 TRAT1 TREM1 TRIM38 TRIM8 TRMT1 TRMT112 TSEN54 TSPAN4 TSPO TSTD1 TTC39C TTC7A TTYH3 TUBA1A TUBA4A TUT4 TYMP TYROBP U2SURP UBE2D1 UBE2E2 UBE2J1 UBE2R2 UNC119 UNC93B1 UPF3A UQCRQ URI1 USP15 USP28 USP3 VAMP2 VAMP3 VAMP8 VASP VCAN VCL VIM VMP1 VNN2 VPS13A VPS35 VSIR VSTM1 WARS1 WAS WASF2 WASHC1 WASHC4 WDFY2 WDFY3 WDR11 WSB1 XBP1 XCL1 XCL2 YBX1 YBX3 YWHAE YWHAH YWHAQ ZAP70 ZBTB38 ZDHHC7 ZEB2 ZFAND5 ZFHX3 ZFP36 ZFP36L1 ZFP36L2 ZFX ZFYVE16 ZFYVE28 ZMIZ1 ZNF106 ZNF276 ZNF385A ZNF428 ZNF467 ZNF683 ZNF708 ZNF91 ZNF92 ZRANB2 ZSWIM6 ZYX
Column: pnas.2221007120.sd06.xlsx-Vd2_gd_Tcells-gene
Caption: Dataset S06 (XLSX)  Click here for additional data file

Genes (1332): A1BG AAK1 ABCA2 ABCB1 ABHD14A ABHD17A ABHD5 ABI3 ABRACL ACAP1 ACSL1 ACSL4 ACTB ACTN1 ACTN4 ACTR2 ADA2 ADAP2 ADD3 ADGRE2 ADGRG1 ADH5 ADI1 ADISSP ADRB2 AGAP1 AHR AIF1 AKAP13 AKNA AKR1A1 ALDH2 ALDH3B1 ALOX5 AMZ2 ANKRD28 ANKRD36 ANKRD36C ANKRD44 ANP32A ANP32B ANPEP ANXA2 ANXA2R ANXA5 ANXA6 AP1S2 AP2S1 APBA2 APLP2 APMAP APOBEC3A APOBEC3C APOBEC3G APP AQP3 ARAP1 ARAP2 ARF3 ARF6 ARHGAP24 ARHGAP25 ARHGAP35 ARHGEF1 ARHGEF10 ARHGEF3 ARID1B ARID3A ARID5B ARL4C ARL6IP5 ARMH1 ARPC1B ARPC3 ARPC5 ARPC5L ARRB1 ARRB2 ARRDC3 ASAH1 ASAP1 ASCL2 ASGR1 ATG12 ATG16L2 ATG3 ATM ATOX1 ATP11A ATP2B1 ATP2B4 ATP5F1E ATP5MC2 ATP5MG ATP5PO ATP6V0A1 ATP6V0B ATP6V0C ATP6V0D1 ATP6V1B2 ATP6V1F ATP8A1 ATR AUTS2 B2M BACH1 BASP1 BATF BAZ2B BCL11B BCL2A1 BCL6 BCL9L BHLHE40 BID BIN1 BIN2 BIRC3 BLVRA BLVRB BMP2K BNIP3L BRD2 BRI3 BSDC1 BST1 BTF3L4 BTG2 BTK BTN3A1 BTN3A2 BTN3A3 BUB3 BZW1 C12orf75 C16orf54 C19orf38 C1orf162 C1orf21 C1orf56 C3AR1 C5AR1 C9orf72 CABIN1 CACUL1 CALHM6 CALM1 CALM2 CALML4 CALR CAMK1 CAMK2N1 CAMK4 CAMKK2 CANX CAPG CAPZA2 CARD11 CARD16 CARS2 CASP1 CASP8 CAT CBL CBLB CCDC107 CCDC12 CCDC186 CCDC85B CCDC88A CCDC88C CCL4 CCL4L2 CCL5 CCND2 CCND3 CCNI CCR1 CCR2 CCR7 CCSER2 CD14 CD163 CD1D CD2 CD226 CD247 CD27 CD28 CD300A CD300E CD300LF CD302 CD320 CD33 CD36 CD3D CD3E CD3G CD4 CD44 CD47 CD52 CD53 CD55 CD6 CD63 CD68 CD69 CD7 CD74 CD81 CD82 CD84 CD86 CD8A CD8B CD93 CD96 CD99 CDA CDC25B CDC42SE1 CDC42SE2 CDK11B CDK2AP1 CDK2AP2 CDKN1C CDKN2D CEBPA CEBPB CEBPD CELF2 CEP170 CEP290 CEP78 CES1 CFD CFLAR CFP CHCHD10 CHD2 CHD3 CHP1 CHST12 CHST15 CIAO2A CIITA CIMAP1B CKAP4 CLEC12A CLEC2B CLEC2D CLEC4A CLEC4E CLEC7A CLIC3 CLN5 CLTA CMC1 CMTM6 CMTM7 CNOT6L CNPY3 COLGALT1 COMT CORO1B CORO1C COTL1 COX4I1 COX5B COX6B1 COX8A CPPED1 CPVL CR1 CRBN CREB5 CREG1 CRTAP CSF1R CSF2RA CSF2RB CSF3R CSNK2B CST3 CST7 CSTA CSTB CTBP1 CTBS CTNNA1 CTSA CTSB CTSD CTSH CTSL CTSS CTSW CTSZ CWF19L2 CX3CR1 CXCL16 CXCR3 CXCR4 CYBB CYFIP1 CYFIP2 CYP1B1 CYP27A1 CYRIA CYSLTR1 DAPP1 DAZAP2 DBF4 DBNL DDT DDX24 DDX5 DDX6 DENND10 DENND1C DENND2D DENND3 DENND4C DENND5A DGKZ DHRS7 DIAPH1 DIAPH2 DICER1 DIP2A DMXL2 DNAJB14 DNAJC1 DNAJC10 DNAJC13 DNAJC8 DOCK5 DOK2 DOK3 DPEP2 DPYD DPYSL2 DRAXIN DSE DST DSTN DUSP1 DUSP2 DUSP6 DYNLT1 DYRK2 EAF2 EBP EEF1A1 EEF1B2 EEF1G EEF2 EFHD2 EHD1 EIF1 EIF1AY EIF2S3 EIF3E EIF3H EIF3K EIF3L EIF4A1 EIF4A2 EIF4EBP1 ELOB EMB EMILIN2 EMP3 ENO1 ENPP4 ENTPD1 ENY2 EOMES EPB41 EPB41L3 EPS15 ERCC5 ERVK3-1 ETS1 ETS2 ETV6 EVI2A EVI2B EVI5 EVL F13A1 F2R FAM110A FAM120A FASLG FBP1 FBXL5 FBXO32 FCER1G FCGR1A FCGR2A FCGR2B FCGRT FCMR FCN1 FCRL6 FES FGD2 FGD4 FGFBP2 FGL2 FGR FKBP11 FKBP1A FLII FLNA FOS FPR1 FRAT2 FTH1 FTL FUS FXYD5 FYN GAA GAB3 GABARAP GABARAPL1 GADD45B GAPDH GAPT GAS7 GASK1B GBP5 GCA GCLM GDI2 GIMAP6 GIMAP7 GK5 GLB1 GLCCI1 GLIPR1 GLRX GLS GLUL GLYR1 GMFG GNAI2 GNAQ GNAS GNB2 GNB4 GNG10 GNG2 GNG5 GNLY GNPTAB GNS GPBAR1 GPCPD1 GPHRA GPR174 GPR183 GPR65 GPSM3 GPX4 GRAP2 GRB2 GRINA GRK3 GRN GSN GSTO1 GSTP1 GUK1 GZMA GZMB GZMH GZMK GZMM H1-10 H2AJ H3-3A H3C4 HACD4 HADHA HCK HCST HEBP2 HEXB HHEX HIF1A HIGD2A HINT1 HIPK2 HIPK3 HK3 HLA-A HLA-B HLA-C HLA-DMA HLA-DMB HLA-DPA1 HLA-DQA1 HLA-DQB1 HLA-DRA HLA-DRB1 HLA-DRB5 HLA-E HLA-F HM13 HMOX1 HNMT HNRNPDL HOMER3 HOPX HPCAL1 HRH2 HSBP1 HSP90AA1 HSPA6 HSPA8 HVCN1 ID2 ID3 IER3 IER5 IFI30 IFI44L IFITM1 IFITM2 IFITM3 IFNAR1 IFNG IFNGR1 IFNGR2 IFT25 IGSF6 IKZF1 IKZF2 IKZF3 IL10RB IL13RA1 IL17RA IL18 IL2RB IL2RG IL32 IL6R IL6ST IMPA2 IMPDH1 INPP4B IQGAP2 IRAK3 IRF1 IRF7 IRF8 IRF9 IRS2 ISG20 ITGAL ITGAX ITGB1 ITGB2 ITGB7 ITK ITM2A ITM2B ITPRID2 JADE2 JAK2 JAKMIP2 JAML JDP2 JUNB KAT6B KCNE3 KCNK6 KCNQ1 KCTD12 KIAA0930 KIF21A KIF2A KLF10 KLF12 KLF2 KLF4 KLF6 KLHDC4 KLRC2 KLRC3 KLRC4 KLRD1 KLRF1 KLRG1 KLRK1 KYNU LACTB LAG3 LAIR2 LAMP2 LAMTOR1 LAMTOR2 LAMTOR4 LAP3 LAPTM4A LAPTM5 LAT LAT2 LBH LCK LDHB LEO1 LFNG LGALS2 LGALS3 LGALS9 LILRA1 LILRA2 LILRA5 LILRB2 LILRB3 LIMA1 LIMD2 LIME1 LIMS1 LITAF LLGL2 LMAN1 LMO2 LPCAT2 LRBA LRIF1 LRP1 LRRC25 LRRK2 LST1 LTA4H LTB LTBP4 LTBR LY86 LY9 LY96 LYAR LYL1 LYN LYST LYZ MACF1 MACROH2A1 MAF MAFB MAL MAN2B1 MANBA MANF MAP2K2 MAP3K1 MAP3K20 MAP9 MAPKAPK3 MARCKS MARCKSL1 MATK MBD2 MBOAT1 MBOAT7 MBP MCL1 MCTP1 MCTP2 MECP2 MED10 MED13L MED15 MEF2A MEF2C MEFV MEGF9 METTL9 MEX3C MFSD1 MGAT4A MGST1 MGST2 MIA2 MIB2 MIS18BP1 MLLT6 MNDA MPEG1 MPHOSPH8 MPP1 MRPL10 MRPS6 MS4A4A MS4A6A MS4A7 MSL3 MSRA MSRB1 MSRB2 MT-ATP6 MT-ATP8 MT-CO1 MT-CO2 MT-CO3 MT-CYB MT-ND1 MT-ND2 MT-ND3 MT-ND4 MT-ND4L MT-ND5 MT1E MT2A MTDH MTMR14 MX2 MXD1 MXRA7 MYADM MYBL1 MYC MYD88 MYL12A MYL12B MYOF NAA16 NAAA NABP1 NACA NADK NAE1 NAGA NAGK NAIP NAMPT NANS NAP1L1 NAP1L4 NAPRT NAXE NBPF14 NCALD NCAM1 NCF1 NCF2 NCF4 NCK1 NCKAP1L NCOA4 NCOR2 NCR3 NDUFB1 NDUFB5 NDUFV3 NECAP2 NELFCD NFAM1 NFATC2 NFATC3 NFE2 NFE2L2 NFKBIZ NHERF1 NICOL1 NINJ1 NIPSNAP2 NKG7 NLRC3 NLRC5 NLRP3 NME2 NOP10 NOP56 NOSIP NOTCH2 NPC1 NPC2 NPL NQO2 NRG1 NRGN NUCB2 NUCKS1 NUCLEOLIN NUDT1 NUDT16 NUMB NUP214 OAS1 OASL OAZ1 ODF2L OFD1 OGFRL1 OPTN ORAI1 ORAI2 OSBPL11 OSBPL5 OSBPL8 OSCAR OTULINL P2RY13 P2RY8 PABPC1 PABPC4 PAG1 PAK1 PARP14 PARP15 PARP8 PARVB PARVG PASK PATL2 PAXX PCM1 PCSK7 PDCD4 PDGFD PDIA3 PDK4 PDXK PECAM1 PELI1 PFDN5 PFKL PGD PGK1 PGLS PHC2 PIK3AP1 PIK3CB PIK3R1 PILRA PILRB PIM1 PIP4K2A PITHD1 PITPNC1 PKM PLAAT4 PLAC8 PLAUR PLBD1 PLEK PLEKHA1 PLEKHF1 PLEKHO1 PLIN3 PLP2 PLRG1 PLSCR1 PLXDC2 PLXNB2 PLXNC1 PNPLA2 POFUT4 POLD4 POLE4 POLR2J3 POU2F2 PPA1 PPDPF PPM1F PPP2R2B PPP2R5C PPP3CC PPP6R3 PPT1 PRAM1 PRCP PRDM1 PRDX1 PRDX2 PRELID1 PREX1 PRF1 PRKACA PRKACB PRKAR1A PRKCD PRKCH PRKCQ PRMT2 PRMT2IP PRPF38B PRR5L PRSS23 PSAP PSD4 PSMB9 PSME1 PTAFR PTCH1 PTGDR PTGER2 PTGER4 PTPN22 PTPN4 PTPN6 PTPN7 PTPRA PTPRC PTPRE PTRH1 PTTG1IP PYCARD PYGL PYHIN1 PYROXD2 QKI QPCT RAB10 RAB11FIP1 RAB11FIP4 RAB27A RAB29 RAB31 RAB32 RAB34 RAB37 RAB3D RAB9A RABAC1 RAC1 RAC2 RACK1 RALGDS RAP1B RARA RASA2 RASAL3 RASGRP1 RASSF1 RASSF2 RASSF4 RBL2 RBM25 RBM39 RBM47 RBP7 RBPJ RCAN3 RCN2 RCOR1 RELT RESF1 RGS10 RGS18 RGS2 RGS9 RHOA RHOB RHOG RHOQ RICTOR RILPL2 RIN2 RIN3 RIPOR2 RNASE6 RNASEK RNASET2 RNF115 RNF125 RNF13 RNF130 RNF141 RNF144B RNF149 RNF167 RNF213 RNF24 RNH1 RO60 ROGDI RORA RPA2 RPL11 RPL12 RPL18 RPL18A RPL22 RPL23 RPL23A RPL29 RPL32 RPL34 RPL36A RPL37A RPL39 RPL4 RPL5 RPL7 RPL8 RPL9 RPLP0 RPLP1 RPS11 RPS13 RPS17 RPS24 RPS27 RPS29 RPS3A RPS4Y1 RPS6 RPS8 RPS9 RRAS RRAS2 RREB1 RSL1D1 RSRP1 RTN3 RUFY1 RUNX3 RXRA S100A10 S100A11 S100A12 S100A4 S100A6 S100A8 S100A9 S100B S1PR1 S1PR5 SACM1L SAMD3 SAMHD1 SAT1 SCIMP SCML4 SCO2 SCPEP1 SDCBP SEC11A SEC14L1 SECTM1 SELENOK SELENOW SELL SEMA4A SEPTIN1 SEPTIN7 SERINC5 SERP1 SERPINA1 SERPINB1 SESN3 SESTD1 SFI1 SFXN1 SGK1 SH2D1A SH2D2A SH3BGRL SH3KBP1 SHKBP1 SHTN1 SIDT2 SIGIRR SIGLEC10 SIRAL2 SIRPA SIRPB1 SKAP1 SKAP2 SLA SLAMF6 SLAMF7 SLC11A1 SLC15A3 SLC15A4 SLC16A3 SLC20A1 SLC24A4 SLC25A3 SLC25A37 SLC25A42 SLC25A5 SLC25A6 SLC2A4RG SLC2A6 SLC31A2 SLC38A1 SLC40A1 SLC43A2 SLC6A6 SLC75A1 SLC7A7 SLC8A1 SLF1 SLFN12L SLFN13 SLFN5 SMAD7 SMAP2 SMCHD1 SMCO4 SNN SNRNP200 SNRPD2 SNTB2 SNX10 SNX2 SNX27 SNX3 SOD2 SORL1 SORT1 SOX4 SP140 SPAG7 SPART SPATA13 SPCS2 SPG21 SPI1 SPINT2 SPN SPON2 SPOPL SPTBN1 SPTLC2 SRGAP2 SRSF11 SRSF2 SRSF7 SSBP3 SSBP4 SSR3 ST13 ST6GAL1 STAB1 STAT2 STAT4 STAT6 STIM2 STK17A STK17B STK4 STMN1 STMP1 STN1 STOM STX10 STX11 STXBP2 SULF2 SULT1A1 SUMO3 SUN2 SYK SYNE1 SYNE2 SYNGR2 SYNRG SYTL1 SYTL2 SYTL3 TAF7 TAGAP TALDO1 TAP1 TBC1D10C TBC1D19 TBC1D4 TBC1D9 TBX21 TBXAS1 TC2N TCF4 TCF7L2 TCIRG1 TET2 TFDP2 TFEC TGFB1 TGFBI TGFBR1 TGFBR3 THEMIS THEMIS2 THUMPD1 TIAM1 TIGIT TIMM8B TIMP1 TIMP2 TIPE2 TKT TLE5 TLR2 TLR4 TLR8 TMA7 TMC8 TMEM123 TMEM14C TMEM154 TMEM165 TMEM167A TMEM170B TMEM176A TMEM176B TMEM181 TMEM205 TMT1A TNFAIP2 TNFRSF1B TNFRSF25 TNFSF10 TNFSF13 TNFSF13B TNFSF14 TNRC6C TOB1 TPI1 TPP1 TPRG1 TPST2 TPT1 TRAF3IP3 TRANK1 TRAPPC10 TRAPPC5 TREM1 TRIM8 TRMT1 TRMT11 TRPV2 TSEN54 TSPAN2 TSPAN4 TSPAN5 TSPO TSTD1 TTC16 TTC38 TTC7A TTYH3 TUBA1A TXNIP TYMP TYROBP UBA52 UBB UBC UBE2D1 UBE2E2 UBE2J1 UBE2R2 UBXN11 UCP2 UNC93B1 UQCRH USP15 USP28 USP3 UTRN VAMP2 VAMP3 VASP VAV3 VCAN VIM VMA21 VMP1 VNN2 VPS13A VPS35 VSIR VSTM1 WARS1 WASF2 WASHC4 WDFY2 WHAMM WIPF1 WSB1 XBP1 XCL1 XCL2 YBX1 YBX3 YPEL1 YWHAE YWHAH YWHAQ YWHAZ ZAP70 ZBP1 ZBTB1 ZBTB38 ZBTB44 ZBTB7A ZBTB7B ZFAND5 ZFHX3 ZFP36 ZFP36L1 ZFP36L2 ZFPM1 ZFYVE28 ZNF106 ZNF22 ZNF276 ZNF365 ZNF385A ZNF428 ZNF467 ZNF600 ZNF626 ZNF683 ZNF808 ZNF827 ZNF83 ZNF831 ZNF91 ZSWIM6 ZYX
Column: pnas.2221007120.sd06.xlsx-non_Vd2_gd_Tcells-Unnamed_0
Caption: Dataset S06 (XLSX)  Click here for additional data file

Paper: PMC10293805 (part 24 of 24)
